Paper: PMC11899448
Source: Rummagene, which extracts columns of genes from supplementary tables. Genes are given as human symbols even where the study used another organism, and not in the table's order.

Column: cells-14-00331.nxml-Table_2-Analyte
Genes (22): BDNF, CX3CL1, EGF, ENG, EPO, FABP3, FGF1, FGF2, FGF21, FST, GDF2, HGF, IL15, IL6, LEP, LIF, MSTN, OSM, OSTN, PGF, SPARC, VEGFD
